Paper: PMC9965039
Gene lists read by software from the paper's tables and supplementary files (Rummagene). Names were converted to human gene symbols, whatever the organism studied; row order is not kept.

Column: pharmaceutics-15-00411.nxml--POI
Caption: into ‘hot tumors’ (Figure 6). The PROTACs examined for cancer immunotherapy are listed in **Table 2**  Research cases of PROTAC application for cancer immunotherapyPD-L1CRBNCRBN, MDM2, cIAP, VHLRNF43IDOVHLEGFRBETCRBN, MDM2, VHLNAMPTBCL-XLCOX-1/2BRD4
Genes (8): BRD4 IDO1 EGFR RNF43 CRBN NAMPT VHL CD274
